Paper: PMC9703992
Source: Rummagene, which extracts columns of genes from supplementary tables. Genes are given as human symbols even where the study used another organism, and not in the table's order.

Column: peerj-10-14124-s003.xlsx-gene_sets_canonical_to_cub-MTOR
Caption: GSEA results for the interacting partners for DCIS, G2 and G3 (Files S2 and **S3**)  GSEA analysis and geneset files for G2 files  Click here for additional data file
Genes (129): ACO2, ADCYAP1R1, AHCY, AKR1B1, ANPEP, AP2S1, ARAF, ARF1, ARPC4, ATG10, AXIN1, AXIN2, BAX, BCL2L1, CASP2, CASP9, CCL4, CCL5, CD14, CDK4, CDT1, COA3, COPS7B, CPT1C, CSNK1D, CSNK2B, CTNNB1, CXCL16, CYBA, CYP2S1, DDOST, DGAT1, EIF4G3, ERCC5, GATA1, GCLC, GNB1, GNG11, GPX3, GRB2, HBB, HEY1, HIF1A, HIF1AN, HMOX1, HTR1F, HUS1, IKBKE, IL17C, INPP5K, JAK3, KCNJ3, KLK1, KLK3, LAMA1, LIPF, LTBP3, MAD2L1BP, MAG, MAP1B, MAP3K11, MAPK12, MMP15, MPG, NCBP2, NDUFA3, NELFB, NKD2, NOS3, NOTCH3, NPRL3, NR1H2, NTN1, P2RY6, PDE6D, PHLDA3, PI4K2A, PIN1, PKN1, PLPP1, PMS2, POLD1, POLE4, PRKAB1, PTCRA, PYCARD, RAC1, RAC2, RBX1, RELA, RPGRIP1L, RPIA, RPL27A, RPS6KA1, RXRG, S100A4, SALL1, SDHC, SERPINA1, SEZ6L2, SHC1, SHC2, SIPA1, SIRT2, SLC2A6, SMAD2, SOCS1, SOX17, SPRY2, SPTAN1, TAB1, TACR1, TCF7L1, TEAD4, TGFB1, TK1, TPK1, TRAF3, TRIM28, TTC9, TUBB, TXN2, TYK2, UBA1, USP21, VPS16, VPS37C, WAS, WNT10B

Column: peerj-10-14124-s003.xlsx-gene_sets_canonical_to_cub-AKT1
Caption: GSEA results for the interacting partners for DCIS, G2 and G3 (Files S2 and **S3**)  GSEA analysis and geneset files for G2 files  Click here for additional data file
Genes (155): ABCA1, ACAA1, ACP5, ADCY7, AGPAT4, ALDH3A1, AP2A1, ARAF, ARHGDIG, AURKB, AXIN1, BAK1, BAX, BCKDK, BCL2L1, CARD11, CASP2, CASP9, CCL4, CCL5, CDK4, CDKN1B, CDKN2D, CEP83, CFL1, CNP, COASY, CORO1A, COX14, CPSF4, CPT1C, CSNK1D, CST3, CST5, CTNNB1, CYP27B1, CYP2S1, DLK1, DLL4, E2F1, ECHS1, ECSIT, EDNRA, EFCAB3, ELK1, FANCG, FLT4, FOLR2, FRS3, FZD3, GCLC, GDNF, GIPC1, GNG11, GPX1, GPX3, GRB2, GSK3A, HBB, HMOX1, HSD3B1, ID1, IFNB1, IKBKE, ILK, INPP5K, JAK3, KLK3, KLKB1, LAMA1, LAMP1, LAT, LIFR, LY6E, LYL1, MAP1LC3A, MAP1LC3B, MAP3K11, MAPK12, MBP, MDH2, MMP15, MMP16, MOGAT3, MTA1, MTOR, MYD88, NCBP2, NDUFA11, NDUFA3, NDUFS6, NFKBIB, NKD2, NME2, NOS3, NR1H2, NTSR1, OGDH, PFN1, PGAM1, PIP5K1C, PLPP1, PMS2, POLE4, POU2F1, PRKACA, PSMA1, PTGDS, PYCARD, RAC1, RAC3, RBX1, RELA, RIPK2, RORA, RPA1, RPGRIP1L, RPS28, RPS6KA1, RRAGA, RXRB, RXRG, SALL1, SCGB1A1, SCO2, SELE, SERPINA1, SERPING1, SERTAD1, SH2B3, SHC2, SLC1A5, SMAD7, SMAD9, SOX17, SPRY2, SRGN, SUPT5H, TAB1, TACR1, TCF7L1, TECR, TGFB1, THAP7, TICAM1, TNFRSF1A, TOMM40, TPPP, TRAF3, TUBB, TYK2, UBA1, ULK1, WNT10B, YY1AP1

Column: peerj-10-14124-s003.xlsx-gene_sets_canonical_to_cub-PRKAB1
Caption: GSEA results for the interacting partners for DCIS, G2 and G3 (Files S2 and **S3**)  GSEA analysis and geneset files for G2 files  Click here for additional data file
Genes (163): ABCC6, ACADS, ACOT1, ACTG1, AGAP2, AKT1, AMH, ANAPC11, APC2, APEX2, AQP1, ARAF, ARRB2, ATP2A3, AXIN2, BAK1, BBC3, BCL2L1, C1QA, CAPN1, CARD11, CASP9, CCL5, CCND3, CDIPT, CDK4, CDKN1B, CELF2, CLASP1, COX5A, COX8A, CSNK1D, CST3, CTNNB1, CYBA, CYP26C1, CYP27B1, DGKZ, DLL4, E2F1, EDA2R, EDNRA, EFNA2, ELAVL1, ELK1, F10, FLT4, FZD3, FZD4, GABRA6, GADD45B, GCLC, GDNF, GJA4, GJB2, GNB2, GNG11, GPX1, GPX3, GRB2, GSDMD, HBB, HIF1A, HMGA1, IBSP, ICAM3, IFI35, IFITM3, IFNAR1, IFNB1, IFT25, IKBKE, IL12B, IL17C, ITGA5, JUN, JUNB, KAT5, KATNB1, KEAP1, KLF1, LFNG, LIPF, LRP6, MAP2K7, MAPK11, MAPK7, MBP, MDH2, MT-CO1, MTOR, MYD88, MYO5A, NCOA2, NDUFAF3, NDUFS6, NELFE, NFKBIB, NKD2, NOS3, OGDH, OR1E1, P2RY2, PCYT2, PFN1, PKN3, PLK1, PMS2, POLD1, POLG, PRKAB1, PRKACA, PRKAG2, PSME3, PTGDS, PYCARD, RAC1, RBX1, RELA, RELB, RIGI, RIPK2, RORA, RPA1, RPL29, RPS6KA1, RPS6KA4, RRAS, RXRB, SDHD, SERPINA1, SERPING1, SHC1, SHC2, SIVA1, SIX2, SIX3, SLC19A3, SLC1A5, SMAD2, SMAD7, SMAD9, SOX17, SRF, SRM, SUV39H1, TAB1, TBX2, TCF7L1, TCN2, TGFB1, TICAM1, TIMP1, TNFRSF1A, TUBB4A, TWIST2, TYK2, UBE2I, UCK1, ULK1, YWHAQ, YY1AP1, ZMYND10

Column: peerj-10-14124-s003.xlsx-gene_sets_canonical_to_cub-PRKAG2
Caption: GSEA results for the interacting partners for DCIS, G2 and G3 (Files S2 and **S3**)  GSEA analysis and geneset files for G2 files  Click here for additional data file
Genes (156): ABCA1, ACAA1, ACADVL, ACOT2, ACTG1, ADA, ADCY7, AGPAT4, AKT1, ALDH4A1, ARAF, ARRB2, AXIN1, BAK1, BAX, BCL2L1, BCL3, BMP6, C1QA, C1QB, CASP9, CCL18, CCND3, CD14, CDK1, CDKN1B, CFL1, COX7A1, CS, CSF3, CTNNB1, CTSD, CXCR3, CYP27B1, CYP2F1, DGKZ, DHH, E2F1, EDNRA, EHD1, ELAVL1, ELK1, ESRRA, FAAP100, FES, FLCN, FMO5, FZD4, GABRA4, GADD45B, GCLC, GGT5, GNB2, GPX1, GRB2, GTF2H4, HDAC10, HIF1A, ICAM2, IFNAR1, IFNB1, IFT25, IGFBP7, IKBKE, IL12B, ILK, ITGA5, ITGA7, ITGAV, JUN, JUNB, JUP, KDM3B, KIFC3, KLF4, LAMA1, LAT, LRP6, MAP2K3, MAP2K7, MAPK11, MAPK12, MAZ, MBD2, MDH2, MFNG, MLST8, MMP13, MT-CO2, MT-ND6, MTOR, MYD88, NCOA2, NDUFA11, NFKBIB, NLRX1, NOS3, NOTCH3, NPC1L1, OPRL1, PCBP1, PCYT2, PEMT, PINK1, PIP5K1C, PLA1A, POLD1, POLD2, POLG, PRCC, PRKAB1, PSMB4, PTGDR, PTGDS, RAC1, RELA, RHBDD2, RPA1, RPL28, RPS6KA1, RRAS, SCAP, SCO2, SHC1, SLC25A19, SMAD2, SMAD9, SNTA1, SOD3, SPRED1, SRC, SRSF10, STIM1, TACR1, TBXA2R, TCF7L1, TEAD4, TELO2, TERT, TFE3, TGFB1, TICAM1, TMEM138, TNFRSF1A, TNFRSF1B, TPM3, TRAF3, TRIM28, TYK2, UBE2J2, UCKL1, ULK1, WNT2, WNT3A, YWHAQ, ZFYVE1

Column: peerj-10-14124-s003.xlsx-gene_sets_canonical_to_cub-MIR5004
Caption: GSEA results for the interacting partners for DCIS, G2 and G3 (Files S2 and **S3**)  GSEA analysis and geneset files for G2 files  Click here for additional data file
Genes (160): ACAA1, ACE, ACKR3, ACO2, ACSL4, ACTB, AKR7A2, AKT1, APC2, ARAF, ARHGDIA, ARHGEF1, AXIN2, BAX, BBC3, BCL3, BMP6, BOK, C1QB, C1QC, CAPN1, CASP2, CASP9, CCL19, CCND3, CDIPT, CDK4, CDKN1B, CEBPA, COX8A, CST3, CTNNB1, CXCR3, DACT2, DHH, DLK1, DNAJC30, DOK2, E2F1, E2F4, ECSIT, EFNB3, ELAVL1, ELK1, FKBP1A, FPR1, FZD3, FZD8, GABRQ, GADD45B, GAS2L1, GCLC, GLI2, GNB2, GOT2, GPX1, GPX3, HADH, HIF1A, HSD3B7, ICAM2, IFI27L2, IFITM1, IFITM2, IFNAR1, IFNB1, IFT25, IKBIP, IKBKE, ILK, INPP5E, ITGA5, ITGA7, ITGAV, JUN, JUNB, JUP, KEAP1, KLF4, MAP1LC3A, MAP2K3, MAPK12, MFGE8, MLST8, MMP13, MMP28, MOGAT3, MT-ATP6, MT-ND1, MTOR, MYD88, NCOA2, NDUFS6, NELFA, NFKBIB, NOS3, NOTCH3, NR1H2, OAZ1, OR2B3, PEMT, POLD1, POLD2, POLE, POR, PRKAB1, PRKACA, PRKAG2, PSMB6, PTGDR, RAC1, RBPJL, RDH12, RELA, RELB, RIGI, RNF4, RPA1, RPS29, S100A10, SH2B3, SHC1, SHC2, SLC16A1, SLC7A5, SMAD2, SMAD7, SNAI1, SNRNP70, SOD3, SPI1, SPN, SRC, SRF, TAB1, TBXA2R, TFEB, TICAM1, TIMP1, TKT, TMEM138, TMEM67, TNFRSF1B, TPPP, TRAF3, TRIM28, TUBA1C, TXNRD2, TYK2, TYROBP, UBE2J2, ULK1, WAS, WDR45, WNT2, WNT3A, YWHAB, YWHAQ, YY1AP1, ZDHHC8

Column: peerj-10-14124-s003.xlsx-gene_sets_canonical_to_cub-Unnamed_7
Caption: GSEA results for the interacting partners for DCIS, G2 and G3 (Files S2 and **S3**)  GSEA analysis and geneset files for G2 files  Click here for additional data file
Genes (145): ACE, ACOT7, ACSL4, AEN, AGAP2, AGPAT1, AKT1, AKT1S1, ALDH4A1, AQP3, ARAF, ARHGAP33, ARHGEF1, ARRB2, BAK1, BAX, BBC3, BCAT2, C1QC, C5AR1, CARD11, CASP9, CCL19, CCND3, CD14, CD200, CDIPT, CDK1, CHST14, COX8A, CTNNB1, CYB5R3, DLL4, DOK2, E2F1, EFNB1, F10, FHOD1, FKBP1A, FTL, FZD3, FZD8, GADD45B, GJB2, GLI2, GOT2, GPHN, GPX1, GPX3, GSK3A, HDAC10, HIF1A, HIRIP3, HMGA1, HMOX1, IBSP, ID1, IFNAR1, IFNB1, IKBKE, INPP5E, IRAK3, ITGA7, ITGAV, JUN, JUNB, KAT5, KDM3B, KLF2, MAP2K3, MAP2K7, MAP4K2, MAPK11, MAPK12, MAPKAPK3, MBD3, MBP, MED15, MFGE8, MLST8, MMP10, MSRB1, MT-ATP6, MT-ATP8, MT-CO2, MT-ND1, MT-ND2, MTOR, MYD88, NCKAP1L, NFKBIB, NLRX1, NOS3, NOTCH3, NRROS, OGDH, OPRL1, OR3A3, PIP5K1C, PKMYT1, PLIN2, PNKD, POLD1, POLD2, POLE, PRCC, PRKACA, PRKAG2, PSME2, PTCRA, PTGDR, PTGDS, RAC1, RELA, RELB, RGS16, RHOG, RIGI, RORA, RPS6KA1, RRAS, RSPH4A, RXRG, SDSL, SHC1, SHC2, SIRT6, SLC39A1, SMAD2, SNRPA1, SOX17, SRC, SRM, TAB1, TEAD4, TFEB, TNFRSF1A, TNFRSF1B, TNIP1, TUBB4A, TYK2, UBE2J1, WNT10B, WNT2, ZNF318

Column: peerj-10-14124-s003.xlsx-gene_sets_canonical_to_cub-Unnamed_8
Caption: GSEA results for the interacting partners for DCIS, G2 and G3 (Files S2 and **S3**)  GSEA analysis and geneset files for G2 files  Click here for additional data file
Genes (135): ABL2, ACAA1, ACKR1, ACO2, ACTB, ADRA1B, AKT1, AKT1S1, AMH, ARAF, ARF1, ARHGEF1, ARPC2, ATP8A1, AURKB, AXIN1, BAX, BMP6, C5AR1, CASP9, CCL19, CCL21, CCND3, CD14, CD34, CDK1, CDKN1B, CEP104, CFL1, CHST2, CLDN3, CLDN4, COX7A1, CRHBP, CTNNB1, DNAAF5, E2F1, E2F4, ECSIT, ELK1, FES, FKBP1A, FLT4, FZD3, FZD4, GADD45B, GH2, GLB1, GOT2, GPX1, GRB2, GRB7, HEY1, HTRA2, IFNAR1, IFNB1, IGFBP6, ILK, IRF5, ITGA5, JUN, JUNB, KEAP1, KLF4, KLKB1, LAT, MAG, MAP1LC3A, MAP1LC3B, MAP2K3, MAP2K7, MAPK11, MAPK12, MAPK7, MLST8, MT-ATP8, MT-CO2, MT-ND2, MT-ND3, MTOR, MYD88, NDUFS7, NFKBIB, NLRX1, NPC2, NTHL1, PDE6G, PELI2, PEMT, PLPP3, POLD2, POLE, POU3F2, PPP2CB, PRKAB1, PRKACA, PRKAG2, PSMB1, PTGDR, RAB3IL1, RAC1, RAC2, RAD23A, RAD51, RDX, RELB, RFNG, RGS16, ROBO4, RPS9, RXRB, RXRG, SDS, SELE, SGMS1, SIX3, SLC39A3, SMAD2, SMAD7, SNRPB2, SOD3, SQSTM1, SRC, SURF1, TBXA2R, TCF7L1, TCN2, TERT, TICAM1, TRAF3, TRIM28, TUBA4A, TYK2, UBXN7, WNT2

Column: peerj-10-14124-s003.xlsx-gene_sets_canonical_to_cub-Unnamed_9
Caption: GSEA results for the interacting partners for DCIS, G2 and G3 (Files S2 and **S3**)  GSEA analysis and geneset files for G2 files  Click here for additional data file
Genes (113): ABL2, ACTB, ACTG1, ADAMTSL2, ADRA1B, AGAP2, AK7, AKT1, AKT1S1, APC2, ASGR1, ATP2A3, AXIN1, AXIN2, BAK1, BANF1, CAPZB, CASP9, CCL21, CCND3, CD34, CDK1, CDK4, COX5A, CPB2, CSF3, CTNNB1, DCTPP1, DLL4, DOK1, E2F1, ELK1, ENG, FBLN5, FKBP1A, FLT4, FZD10, FZD8, GADD45B, GCLC, GDF15, GLI2, GPHN, GPX3, GRB2, GSK3A, HNRNPAB, HSPA1L, IFNB1, ITGA7, ITGAV, JUN, JUNB, KCNQ1, KEAP1, LAG3, LIFR, LIMK1, MAP1LC3A, MAP2K3, MAP2K7, MAPK11, MAPK12, MAPK7, MLST8, MT-CO1, MT-ND4, MTOR, MYD88, NOTCH3, NPRL2, NTN1, OFD1, OPRL1, PEX10, PHLPP2, PLD2, POLD2, POLE, PPP4C, PRKAB1, PRKACA, PRKAG2, RAC1, RELA, RPSA, RRAS, RXRB, RXRG, SAT2, SDS, SERPINB1, SFN, SIRT6, SMAD2, SMAD7, SNRPB, SPI1, SRC, TICAM1, TMEM67, TNFRSF1B, TNFSF12, TRAF3, TRIB3, TXNRD2, UBE2I, UBE2J1, ULBP1, VCL, WNT2, WNT3A, YY1AP1

Column: peerj-10-14124-s003.xlsx-gene_sets_canonical_to_cub-Unnamed_10
Caption: GSEA results for the interacting partners for DCIS, G2 and G3 (Files S2 and **S3**)  GSEA analysis and geneset files for G2 files  Click here for additional data file
Genes (104): ACADS, ACSL4, AKT1, AKT1S1, ARMC9, ATP2A3, AXIN1, AXIN2, BAX, BBC3, C5AR1, CAMP, CCNO, CD200, CDH24, CDK1, CDK4, CDKN1B, CEP104, CFD, CNP, CTNNB1, CX3CR1, DLL4, ELAVL1, ELK1, EXOC6B, FLT3LG, FLT4, FPR1, FZD10, FZD2, FZD4, FZD8, GADD45B, GLI2, GNAI2, GPX1, GPX3, GRB2, GRHL2, HADH, HLA-DOA, HSPA1L, HTRA2, IFITM1, IGFBP4, IL12B, IRF5, JUN, JUP, KLF4, KRT8, LYL1, MAP1B, MAP2K3, MAP2K7, MAPK11, MAPK12, MAPK7, MGST2, MLST8, MPG, MT-CO2, MT-ND4L, MTOR, NCKAP1L, NFKBIB, NT5M, PFN1, PLK1, POLE, PPP1R12A, PRKACA, PRKAG2, RAB7A, RABIF, RABL2B, RAC1, RELA, RPL8, RXRB, RXRG, SCARF2, SERPING1, SHC1, SIGIRR, SMAD2, SPRED1, SQSTM1, SRC, SUV39H1, TAB1, TCF7L1, TFE3, TIMP1, TRAF3, TUBA1C, U2AF2, UCP2, WAS, WNT10B, WNT2, YPEL3

Column: peerj-10-14124-s003.xlsx-gene_sets_canonical_to_cub-Unnamed_11
Caption: GSEA results for the interacting partners for DCIS, G2 and G3 (Files S2 and **S3**)  GSEA analysis and geneset files for G2 files  Click here for additional data file
Genes (91): ACKR1, ACTB, AKT1, AKT1S1, ANAPC7, AP2A1, APLNR, ARRB2, BAK1, BAX, BBC3, C1QB, CAPN5, CASP9, CD14, CDA, CDH24, CDK1, CDKN1B, CEP83, CLDN3, CLDN5, CMC1, CPSF1, CXCR3, DLGAP3, ELAVL1, ELK1, ENG, FPR1, FZD10, FZD3, FZD4, FZD8, GADD45B, GNA12, GRB2, GRHL2, GSTK1, GTF2H4, ID1, IL12B, IRF5, ITGA5, JUN, KLKB1, LIFR, LRP6, MAP2K3, MAP2K7, MAPK11, MAPK12, MBP, MLST8, MPST, MT-ATP6, MT-CYB, MTOR, NAGLU, NDUFB3, NDUFS7, NOTCH3, NRROS, NUDC, OFD1, ONECUT1, PELI3, PLK1, PPP1R14A, PRKACA, PRR5, RAC1, RAC2, RAMP2, RELA, RELB, RORA, RPL13, SHC1, SLC39A1, SMAD2, SMAD7, SQSTM1, TAB1, TERT, TG, TMEM132E, TYROBP, VCL, WNT10B, ZFP36

Column: peerj-10-14124-s003.xlsx-gene_sets_canonical_to_cub-Unnamed_12
Caption: GSEA results for the interacting partners for DCIS, G2 and G3 (Files S2 and **S3**)  GSEA analysis and geneset files for G2 files  Click here for additional data file
Genes (84): AAR2, ACTG1, ADRA1B, AHCY, AKT1, AKT1S1, ARRB2, BAK1, C5AR1, C8orf44-SGK3, CAMP, CASP9, CCND3, CDK4, CDKN1B, CEBPA, CLDN4, CLVS1, CTNNB1, DUSP2, E2F1, E2F4, FANCE, FLOT1, FTL, FZD3, GABARAP, GNA15, GRB2, GSK3A, GSTT2B, HMGB2, HTR1F, IFITM1, ILK, IRAK3, IRF5, ITGA7, ITGAV, JARID2, JUN, JUNB, KAT5, KIZ, KLF4, LGALS9C, LRP6, LSM2, MAG, MAP2K3, MAP2K7, MAPK11, MAPK12, MT-CO1, MTOR, NDUFB11, NDUFS7, NME2, NPC2, PEA15, PLD2, PPP1R12A, PRKACA, RAC1, RAC2, RAC3, RAD51, RAMP3, RELA, RELB, RPS13, SHC1, SLC16A1, SMAD2, SMAD9, SNAI1, SRC, TCF7L1, TFE3, TGFB1, TMEM186, WNT10B, WNT2, WNT3A

Column: peerj-10-14124-s003.xlsx-gene_sets_canonical_to_cub-Unnamed_13
Caption: GSEA results for the interacting partners for DCIS, G2 and G3 (Files S2 and **S3**)  GSEA analysis and geneset files for G2 files  Click here for additional data file
Genes (68): ABL2, AKT1, AKT1S1, AP2A1, ARMC9, ARRB2, BAK1, BAX, CAMP, CDT1, CLDN3, COMT, COX5A, CTNNB1, CYTL1, EFNA2, ELK1, FZD3, FZD4, FZD8, GNAI2, GNB1, HMGB2, ITGAV, JARID2, JUN, LAT, LIMK1, MAP2K3, MAP2K7, MAPK11, MAPK12, MBP, MGST2, MLST8, MT-CO2, MTOR, NCOA2, NDUFA9, NDUFB11, NFKBIB, NME3, NTHL1, OR1E1, PBX3, PHLPP2, PPP1R12A, PRKACA, PTBP1, PTPN18, RAC2, RAC3, RELA, RPS14, RPS6KA4, SHC1, SLC7A4, SNAI1, SNRPB2, SRC, STXBP2, TCF7L1, TMEM67, TNFRSF1A, TRIB3, TUBA4A, WNT3A, YWHAQ

Column: peerj-10-14124-s003.xlsx-gene_sets_canonical_to_cub-Unnamed_14
Caption: GSEA results for the interacting partners for DCIS, G2 and G3 (Files S2 and **S3**)  GSEA analysis and geneset files for G2 files  Click here for additional data file
Genes (63): ACKR3, ACTG1, AKT1, ARHGDIG, AXIN1, BBC3, CDK4, CDKN1B, CFD, CLDN4, CLDN5, CTNNB1, CX3CR1, DNPEP, ELK1, ERCC5, FZD10, FZD2, FZD8, GLI2, GNAI2, GPX1, GRB2, GSK3A, HAMP, HS3ST3A1, IL10RB, IRF5, JUN, KAT5, LPIN3, LRP6, MAP2K3, MAP4K2, MAPK7, MAPKAPK3, MMP13, MTA1, MTOR, NCOA2, OR1E2, PBXIP1, PLA2G2C, PLK1, RAC1, RAC3, RANGAP1, RELA, RPS2, SCRIB, SDHC, SF3A1, SHC1, SLC2A13, SLC39A3, SQSTM1, SRC, TICAM1, TIE1, YWHAE, YWHAQ, ZBTB17, ZFP36

Column: peerj-10-14124-s003.xlsx-gene_sets_canonical_to_cub-Unnamed_15
Caption: GSEA results for the interacting partners for DCIS, G2 and G3 (Files S2 and **S3**)  GSEA analysis and geneset files for G2 files  Click here for additional data file
Genes (61): ACTB, AKT1, ALDH3A1, APC2, AXIN2, BAX, BOK, CASP9, CPT1C, CXCL16, CXCR3, DAAM2, DLL4, DUSP2, ELK1, FANCG, FLOT1, GNA12, GNA15, GRB2, HMGA1, ID1, ILK, INHBB, INPP5E, ITGA5, JAK3, JUN, MAP2K3, MAP2K7, MAPK11, MAPK7, MT-CYB, MTOR, MYL9, NDST2, NFKBIB, PLK1, PLN, PPP2CB, PRKACA, RAC1, RAC2, RORA, RPS16, SDHD, SEMA3B, SHC1, SMAD2, SRF, SRGN, SUPT5H, TAB1, TCF7L1, TCIRG1, TIPRL, VPS28, WNT10B, WNT3A, YWHAH, ZNF76

Column: peerj-10-14124-s003.xlsx-gene_sets_canonical_to_cub-Unnamed_16
Caption: GSEA results for the interacting partners for DCIS, G2 and G3 (Files S2 and **S3**)  GSEA analysis and geneset files for G2 files  Click here for additional data file
Genes (54): AKT1, APEX2, BAK1, BAX, BBC3, CCAR2, CDK4, CDKN2D, CKS1B, CLDN7, CRIP2, CTNNB1, CYP26C1, FZD2, GLB1, GRB2, HEY1, ILK, IRF5, ITGA7, JAK3, JUN, LRP6, MCRS1, MTOR, NCKAP1L, OR3A3, PAF1, PKD1L1, PTCRA, RAC1, RAC2, RAC3, RAD51, RELA, RIGI, RPS6KA4, RTN4R, S100A4, S1PR4, SH2D2A, SLC39A1, SLC7A5, SQSTM1, SRC, SRSF2, TRIM28, TXNRD2, UQCR11, VCL, WNT2, YWHAB, YWHAE, YWHAQ

Column: peerj-10-14124-s003.xlsx-gene_sets_canonical_to_cub-Unnamed_17
Caption: GSEA results for the interacting partners for DCIS, G2 and G3 (Files S2 and **S3**)  GSEA analysis and geneset files for G2 files  Click here for additional data file
Genes (49): ACKR3, ACTB, ACTG1, AKT1, BAX, BIN1, CDK1, CDKN1B, CEP104, CLDN3, CYP2F1, DOK2, EFNA2, ELK1, EMC10, ERF, FZD10, FZD8, HMGA1, HNRNPA1, ITGAV, JUN, JUP, KRT8, LAMC3, LGALS9B, LRP6, MAGEL2, MAP2K7, MAP4K2, MAPK11, MT-CO1, MT-ND6, MYO9B, PARVB, RAC1, RAC3, RAD23A, RELA, RPP38, SH3GL1, SHC1, SRF, TAB1, TCF7L1, VCL, WNT3A, YWHAE, YWHAH

Column: peerj-10-14124-s003.xlsx-gene_sets_canonical_to_cub-Unnamed_18
Caption: GSEA results for the interacting partners for DCIS, G2 and G3 (Files S2 and **S3**)  GSEA analysis and geneset files for G2 files  Click here for additional data file
Genes (41): BAK1, CASP9, CCL26, CDKN1B, CLDN4, CTNNB1, DHX15, DYNC1H1, FZD2, GCLC, GNB1, GRB2, HCAR3, HIRIP3, ID3, IFNB1, IL12B, IRAK3, KLF4, MAP2K3, MAPK7, MAZ, MT-CO2, MTOR, NFKBIB, OFD1, PBX3, PLK1, RAC1, RAD51, SHC1, SHC2, SMAD2, SQSTM1, SRF, SURF1, TYROBP, VPS37D, WNT3A, YWHAB, YWHAH

Column: peerj-10-14124-s003.xlsx-gene_sets_canonical_to_cub-Unnamed_19
Caption: GSEA results for the interacting partners for DCIS, G2 and G3 (Files S2 and **S3**)  GSEA analysis and geneset files for G2 files  Click here for additional data file
Genes (42): ACTB, ACTG1, AKT1, APC2, BAX, CAPG, CASP9, CDK1, CDKN2D, CFD, CSK, CX3CR1, DNAAF3, ELK1, ENG, FZD10, FZD2, GNAI2, GSK3A, HLA-DOA, HNRNPA2B1, IBSP, IFNAR1, IFNB1, MAP2K3, MAPK11, MT-ND1, MTOR, NUP88, RAC1, RAC2, SDHC, SHC1, SLC25A1, SNAI1, SOD3, SRC, SUV39H2, TAOK3, TNFRSF1A, VAMP2, YWHAB

Column: peerj-10-14124-s003.xlsx-gene_sets_canonical_to_cub-Unnamed_20
Caption: GSEA results for the interacting partners for DCIS, G2 and G3 (Files S2 and **S3**)  GSEA analysis and geneset files for G2 files  Click here for additional data file
Genes (33): ABHD16A, AKT1, AP2S1, BAX, BBC3, BCL7B, CCND3, CHRAC1, COMT, CSK, DLL4, ECHS1, FZD10, GJC2, GSN, HNRNPD, IFNAR1, JUN, JUNB, LIFR, LIMK1, MFGE8, MT-ND2, MTOR, NFKBIB, NTSR1, PPP2CB, RAC1, RASA4, SMAD7, TAB1, YWHAB, ZBTB17

Column: peerj-10-14124-s003.xlsx-gene_sets_canonical_to_cub-Unnamed_21
Caption: GSEA results for the interacting partners for DCIS, G2 and G3 (Files S2 and **S3**)  GSEA analysis and geneset files for G2 files  Click here for additional data file
Genes (31): AP2S1, ATG10, CDKN1B, CEBPA, DGCR6L, DUSP2, GNAI2, GNB1, GSK3A, GSN, HMOX1, HNRNPC, HNRNPD, HTRA2, ITGAV, JUN, LRP6, MAP2K3, MMP10, MT-ND3, MTOR, MYL11, PLK1, PTMS, RAB11B, RAC1, SDHD, SFN, SHC1, SRC, UBIAD1

Column: peerj-10-14124-s003.xlsx-gene_sets_canonical_to_cub-Unnamed_22
Caption: GSEA results for the interacting partners for DCIS, G2 and G3 (Files S2 and **S3**)  GSEA analysis and geneset files for G2 files  Click here for additional data file
Genes (28): ACTG1, ADA, AKT1, CDK1, COL5A3, CTDSP1, DUSP1, GRB2, HNRNPAB, IBSP, IFNB1, IL12B, JUN, LGALS9, MED15, MMP13, MMRN2, MT-ND4, RABEP2, RAC2, RAD51, RIN1, SFN, SHC1, SLC39A3, UQCR11, VAMP2, WNT3A

Column: peerj-10-14124-s003.xlsx-gene_sets_canonical_to_cub-Unnamed_23
Caption: GSEA results for the interacting partners for DCIS, G2 and G3 (Files S2 and **S3**)  GSEA analysis and geneset files for G2 files  Click here for additional data file
Genes (23): AKT1, AP2S1, CEBPA, CLDN5, DOCK2, DUSP7, ELAVL1, FSCN1, FZD2, GNB1, GRB2, IFNAR1, IL12B, JUN, KEAP1, LIMK1, MLX, MT-ND4L, RBM14, RGS19, RIGI, SQSTM1, SRF

Column: peerj-10-14124-s003.xlsx-gene_sets_canonical_to_cub-Unnamed_24
Caption: GSEA results for the interacting partners for DCIS, G2 and G3 (Files S2 and **S3**)  GSEA analysis and geneset files for G2 files  Click here for additional data file
Genes (23): CSK, CYP26C1, ELK1, GPX3, GRB2, GSN, HSPG2, IMP3, MLST8, NDUFA9, PELI2, PGF, PNOC, PPP2CB, RAC1, RIN1, SFN, SHC2, SLC25A6, SQSTM1, TGFB1, TNFRSF1A, WNT10B

Column: peerj-10-14124-s003.xlsx-gene_sets_canonical_to_cub-Unnamed_25
Caption: GSEA results for the interacting partners for DCIS, G2 and G3 (Files S2 and **S3**)  GSEA analysis and geneset files for G2 files  Click here for additional data file
Genes (17): BAK1, CTNNB1, DUSP8, GNB1, GRB2, JUN, JUNB, NCAPH2, NDUFB3, RAC1, RGS19, RTN4R, SELE, SHC1, SRF, SSNA1, UQCRHL

Column: peerj-10-14124-s003.xlsx-gene_sets_canonical_to_cub-Unnamed_26
Caption: GSEA results for the interacting partners for DCIS, G2 and G3 (Files S2 and **S3**)  GSEA analysis and geneset files for G2 files  Click here for additional data file
Genes (15): AKT1, ARRB2, CENPB, CFL1, COL5A3, COL6A1, FTL, GNB1, HEY1, IFNB1, ILK, ITGA5, NDUFA9, PLA2G4E, VAMP2

Column: peerj-10-14124-s003.xlsx-gene_sets_canonical_to_cub-Unnamed_27
Caption: GSEA results for the interacting partners for DCIS, G2 and G3 (Files S2 and **S3**)  GSEA analysis and geneset files for G2 files  Click here for additional data file
Genes (14): COL9A2, CSK, ELK1, GRB2, IFNAR1, IGFBP7, JAK3, JUN, JUP, LRP6, MAPK8IP2, MGST2, RAC1, TACR1

Column: peerj-10-14124-s003.xlsx-gene_sets_canonical_to_cub-Unnamed_28
Caption: GSEA results for the interacting partners for DCIS, G2 and G3 (Files S2 and **S3**)  GSEA analysis and geneset files for G2 files  Click here for additional data file
Genes (13): AKT1, ARRB2, CETP, DLL4, G6PC3, HEYL, IFNAR1, JUN, LAMC3, MAPK12, NDUFB3, RAC1, SHC1

Column: peerj-10-14124-s003.xlsx-gene_sets_canonical_to_cub-Unnamed_29
Caption: GSEA results for the interacting partners for DCIS, G2 and G3 (Files S2 and **S3**)  GSEA analysis and geneset files for G2 files  Click here for additional data file
Genes (13): AKT1, BAK1, BAX, GSK3A, IBSP, IL12B, MAPK12, PGF, PRCC, PRKACA, SLC2A13, VCL, WNT3A

Column: peerj-10-14124-s003.xlsx-gene_sets_canonical_to_cub-Unnamed_30
Caption: GSEA results for the interacting partners for DCIS, G2 and G3 (Files S2 and **S3**)  GSEA analysis and geneset files for G2 files  Click here for additional data file
Genes (10): ALDH3A1, CCND3, CSF3, GRB2, KIFC3, MAPKAPK3, MLST8, RAC1, SHC1, SQSTM1

Column: peerj-10-14124-s003.xlsx-gene_sets_canonical_to_cub-Unnamed_31
Caption: GSEA results for the interacting partners for DCIS, G2 and G3 (Files S2 and **S3**)  GSEA analysis and geneset files for G2 files  Click here for additional data file
Genes (8): BAX, GRB2, LRP6, MLST8, MTCH1, NDUFA9, NRARP, TAB1

Column: peerj-10-14124-s003.xlsx-gene_sets_canonical_to_cub-Unnamed_32
Caption: GSEA results for the interacting partners for DCIS, G2 and G3 (Files S2 and **S3**)  GSEA analysis and geneset files for G2 files  Click here for additional data file
Genes (8): CA11, CEBPA, FZD2, HBD, LAMC3, RPS6KA4, SQSTM1, WNT3A

Column: peerj-10-14124-s003.xlsx-gene_sets_canonical_to_cub-Unnamed_33
Caption: GSEA results for the interacting partners for DCIS, G2 and G3 (Files S2 and **S3**)  GSEA analysis and geneset files for G2 files  Click here for additional data file
Genes (8): BAX, ELAVL1, GNB1, MAPK7, PFN1, PKN1, RAD51, SHC1

Column: peerj-10-14124-s003.xlsx-gene_sets_canonical_to_cub-Unnamed_34
Caption: GSEA results for the interacting partners for DCIS, G2 and G3 (Files S2 and **S3**)  GSEA analysis and geneset files for G2 files  Click here for additional data file
Genes (6): ECSIT, FZD2, GSK3A, HPS1, JAK3, YWHAE

Column: peerj-10-14124.pdf-12-GNA15
Genes (7): ARAF, ECSIT, GNG11, KCNJ3, RELA, RPS6KA4, SRF

Column: peerj-10-14124-s005.xlsx-gene_sets_cub_to_canonical-WNK1
Caption: p-value and the number of the genes in an enriched gene-set (Files S4 and **S5**)  CTCs interacting partners along with p-value and the number of the genes in an enriched geneset  Click here for additional data file
Genes (56): AHCY, ALG1, BBS5, BCL2A1, BRIP1, CASP1, CCL17, CCT6A, CFL2, CLK2, CLTB, CSNK2A2, DVL1, EDA2R, EIF2B3, FOXO1, GAB1, GATA2, GPX4, GSTM3, HTR2A, IFT52, ITGA2B, JUNB, LAMC1, MALT1, MAP2K6, MAP4K1, MDM2, MTMR2, NFKB1, NUMB, OAS2, P2RY1, PCM1, PKN3, POLA1, POU5F1, PRDX3, PRKAR1B, PTPN6, PYCR2, REC8, RPS25, RPS6KA1, RXRB, SAV1, SIN3A, TGFB3, TMEM138, TNFRSF10B, TP53I3, TRAF2, TUBB, UBC, WDFY2

Column: peerj-10-14124-s005.xlsx-gene_sets_cub_to_canonical-IFT52
Genes (75): ABCC2, ACKR4, ARHGEF26, BBS5, CASP1, CAT, CCND3, CEPT1, CLK2, CRK, CSNK2A2, CXCR3, DAXX, DIABLO, DVL1, EEF1A1, ENO2, EPSTI1, ETS1, FOXO1, GAB1, GABRR2, GAS2L1, GIMAP2, GTF2H5, HIF1AN, HLA-DPB1, IFITM2, IFNG, IFT52, IL1RN, ITGA2B, ITGA4, KCNAB3, KLF4, LEF1, MAD1L1, MALT1, MAP2K6, MAP4K3, MDM2, MYH6, PIK3R4, PIP4K2C, PKP2, PLAU, POLR3H, PRKAR1B, PRKAR2A, PRP4K, PRRG4, PSMB9, PTPN6, RAP1A, RHOH, RNF41, RPS27, RPS6KA1, SAP30, SCARB2, SIN3A, SLC2A1, SMAD7, SOX5, STAM, SYNGAP1, TANGO2, TGFB1I1, TK2, TNFRSF11A, TOX, TP53INP1, TRAF2, UNC13B, VPS37A

Column: peerj-10-14124-s005.xlsx-gene_sets_cub_to_canonical-TFAP2E
Genes (79): AMIGO2, ANXA6, BCL2A1, CCNA1, CCND3, CCS, CEP164, CETN2, CETN3, CNP, CREB3L2, CRK, CXCR2, CYP20A1, DAXX, DDB1, DLG4, ETS1, FANCG, FOXO1, FZD6, GAB1, GCC1, GLB1, GPX4, GPX7, HLA-F, HNF1B, IFNG, IL15RA, IQGAP1, ITGA2B, ITGA4, ITPR3, JUNB, KIF22, KLF4, LEF1, LMNA, MAP2K6, MDM2, MTMR7, MYH6, MYO1C, NCSTN, NFKB1, PABPC1, PFKP, PGD, PLK3, POU5F1, PRKAR2A, PRKCQ, PSMD5, PTPN6, PYGB, RAB14, RAP1A, RASA1, RASGRP1, RPL27A, RPS6KA1, RXRB, SLC2A3, SLC39A3, SMC1B, SUFU, SUGP2, TK1, TRAF2, TRAPPC11, TSSK6, UBE2I, WDFY2, XBP1, XPNPEP3, ZDHHC8, ZMAT3, ZMPSTE24

Column: peerj-10-14124-s005.xlsx-gene_sets_cub_to_canonical-RAB14
Genes (78): ABCC2, ADIPOR2, ATPAF1, BAIAP2, BBS5, BCAT1, BLOC1S2, CD8A, CISH, CRCP, CRK, CTSB, CXCR2, DDB1, DIABLO, DOK1, DTX4, EIF3CL, ELK4, FOXO1, FZD6, GAB1, GPC5, HADHA, HBEGF, HMGB2, HS2ST1, ID2, IFNG, IGSF6, ITGA2B, ITGA4, ITPR3, KLF4, LAMC1, LEF1, LHB, LMNA, MALT1, MAP2K6, MDM2, MICA, MTHFS, NCSTN, NFKB1, NLRX1, NR1I2, ORC3, PARD6A, PIP4K2C, PKP2, PLAU, POLH, PPM1J, PRKCQ, PRMT1, PSPH, RAD52, RAI1, RAP1A, RASGRP1, RPL30, SAP30, SLC2A1, SLC31A1, SMAD7, SORBS1, SSTR3, STAT6, SYNGAP1, TAP1, TMEM138, TMEM17, TNFRSF10B, TOX, TRAF2, TUBA4A, UPP1

Column: peerj-10-14124-s005.xlsx-gene_sets_cub_to_canonical-NFKB1
Genes (78): ABHD11, ARNT, BST2, CACNA2D2, CAPG, CAT, CCND3, CD8A, CDC45, CEP97, CETN2, CFL2, CNP, COXFA4L2, CREB3L2, CRK, CXCR2, CYSLTR2, DDB1, EEF1A1, EXOC2, FNTA, FOXO1, GAB1, GART, GPR153, GSS, HBEGF, HNF1B, HSPA4, IFITM1, IFNG, IQGAP1, ITGA2B, ITGA4, JUNB, LEF1, MAP2K6, MDM2, MPP1, MTF2, NAA30, NCOR2, NFE2, NFKB1, OCRL, ODAD1, PABPC1, PAIP1, PAN2, PECR, PHLPP1, PIK3R4, PLAU, POLH, POLR3H, POU5F1, PRKAR2A, PRKCQ, PSMD5, RAD52, RAP1A, RASA1, RB1, RPS29, RXRB, SF3A2, SLC2A1, SLC39A3, SNAI1, SOX5, STAM, STAT6, TNFRSF10B, TRIM22, UBE2I, ZBP1, ZMPSTE24

Column: peerj-10-14124-s005.xlsx-gene_sets_cub_to_canonical-CEP97
Genes (56): AHCY, ARR3, CAT, CCND3, CCNG2, CCS, CDC45, CREB3L2, CRK, DHX16, EFNA3, ETS1, FANCG, FMR1, FTL, FUCA1, FZD6, GAB1, GATA2, GNB4, GPX4, GSTM3, HNRNPH1, HTR2A, IFITM1, IFNG, IQGAP1, ITGA4, JARID2, KLF10, LEF1, LMNA, LRPPRC, LZTR1, MAP2K6, MDM2, MICA, NCK2, NFKB1, NLRX1, POU5F1, PPARD, PRKCQ, PSMB8, PSPH, RAP1A, RASA1, RB1, RPL13A, SLC2A1, SLC2A3, SMAD7, SNAI1, SUFU, TGFB3, TRAF3IP3

Column: peerj-10-14124-s005.xlsx-gene_sets_cub_to_canonical-VAPB
Genes (42): BAG1, BLNK, BMAL2, BST2, CAT, CCNA1, CRK, CXCR3, EFNA3, EXT2, GABRR2, GART, GNB4, HNRNPA1, IL1RN, ITGA10, LEF1, MAP2K6, MAP3K13, MAP4K3, MDM2, MTCH1, MYO1C, NCK2, NDUFB1, NFKB1, NNMT, PCM1, PIK3R4, PLAU, POU5F1, PPARD, PSME1, PTTG2, RAB4A, RABIF, RB1, RGS3, RPS6KA1, SERPIND1, SLC2A1, XRCC1

Column: peerj-10-14124-s005.xlsx-gene_sets_cub_to_canonical-GLA
Genes (29): ARNT, CBX5, CCNA1, CDCA7L, DAXX, GNB4, GPR174, GSS, HMGB2, HNRNPH1, ID2, LEF1, MAP2K6, MERTK, NCOR2, NFKB1, PGD, PHLPP1, PPARD, RAP1A, RB1, RGS3, RPL3, TMEM17, TRIP10, TRPC4AP, TWSG1, USP6NL, WWP1

Column: peerj-10-14124-s005.xlsx-gene_sets_cub_to_canonical-GLB1
Genes (29): CCNG2, CDC16, CDC45, CEP164, CRK, ELK4, ETS1, FBXO22, HBEGF, HIC2, ID2, JARID2, LAMC1, NFKB1, POC1A, PRKCQ, PSMC3IP, RABGAP1, RAD52, RAP1A, RASA1, RB1, RPL31, SF3B5, SLC2A3, SLC4A7, SMAD7, TRAF2, XBP1

Column: peerj-10-14124-s005.xlsx-gene_sets_cub_to_canonical-IQGAP1
Genes (20): BPGM, CACNA2D2, CEP164, CEP97, ELK4, GP5, GPR153, KLF10, MAP3K13, MTF2, NFKB1, ORC3, PIK3R4, PIK3R6, PTPN6, RASA2, RB1, RPSA, SIN3A, SLC2A1

Column: peerj-10-14124-s005.xlsx-gene_sets_cub_to_canonical-ARMC8
Genes (17): CCND3, CD79A, CLIC1, CRK, JUNB, KLF2, MTF2, OCRL, POU5F1, RASGRP1, RB1, RPS15A, SIN3A, SLC2A3, SNAI1, SORBS1, VPS18

Column: peerj-10-14124-s005.xlsx-gene_sets_cub_to_canonical-LRPPRC
Genes (13): ARNT, B2M, CRK, ETS1, GNB4, GYG1, KLF9, PABPC1, PIK3R4, PRRG4, RAP1A, RASA1, RPL10

Column: peerj-10-14124-s005.xlsx-gene_sets_cub_to_canonical-XPNPEP3
Genes (9): CAND1, GNB4, IQGAP1, ITGA10, PPM1A, PRKCQ, RPL36A, RPS11, SLC39A3

Column: peerj-10-14124-s005.xlsx-gene_sets_cub_to_canonical-BBS5
Genes (7): ITGA10, JUNB, MAP3K13, RAB4A, RPS11, STAT6, ZNF444

Column: peerj-10-14124-s005.xlsx-gene_sets_cub_to_canonical-DYNC1H1
Genes (6): CRK, FTL, PLAU, RASA1, RPL21, UGGT1

Column: peerj-10-14124-s005.xlsx-gene_sets_cub_to_canonical-EXOC2
Genes (5): MAP3K13, PLAUR, PPARD, RASA2, RPS3A
